Paper: PMC9633319
Source: Rummagene, which extracts columns of genes from supplementary tables. Genes are given as human symbols even where the study used another organism, and not in the table's order.

Column: CAS-113-3826-s001.docx-0-Gene
Caption: analysis revealed that CD133+ HCT116/SW480 cells exhibited a stronger ability to form colonies (Figure **S1A**)  Figure S1  Click here for additional data file
Genes (13): TRIM11, ITGB6, PDP1, LDHA, ITGB4, ITGB7, ITGB3, ITGB8, HK2, HK1, ITGB1, ITGB5, ITGB2
